Source: Rummagene, which extracts columns of genes from supplementary tables. Genes are given as human symbols even where the study used another organism, and not in the table's order.

Genes (16): ALK, BRAF, DPYD, EGFR, ERBB2, ESR1, F2, F5, G6PD, IL2RA, KIT, KRAS, MS4A1, TNFRSF8, TPMT, UGT1A1
Column: fonc-04-00141.nxml--HUGO_symbol
Caption: Interestingly, many more molecular diagnostic (Dx) assays are in drug labels (Table **2**)  Molecular diagnostics (Dx) in US drug labelsERBB2EGFRESR1, PGRPML/RARαBCR/ABL1TNFRSF8Philadelphia chromosomeDPYDKRASTPMTALKBRAFG6PDIL2RAESR1MS4A1KITPDGFRβFIP1L1/PDGFRαUGT1A1F5F2PML/RARA

Paper: PMC4056284
